Paper: PMC10256136
Source: Rummagene, which extracts columns of genes from supplementary tables. Genes are given as human symbols even where the study used another organism, and not in the table's order.

Column: nihms-1901455.pdf-1-Gene
Genes (25): BHLHA15, BTN1A1, DCDC2B, ECHDC3, EIF2S3B, ETV7, FAP, FIGN, FLOT1, FMOD, FN1, GIMAP5, GLDN, LRRC32, LRRC7, MSLN, NRCAM, PIGR, RAP1GAP, SFRP5, SIAH3, STRC, TEAD1, TMEM98, TUBB

Column: nihms-1901455.nxml--Gene
Caption: manual curation, some of the most interesting DEGs modulated in CAD are shown in **Table 2**  Annotation of select differentially expressed genes in CADSymbolFMODTEAD1PIGRTMEM98DCDC2BGLDNMIR548MSLNFLOT1RAP1GAPFN1FAPBTN1A1TUBBGIMAP5FIGNETV7LRRC32ECHDC3STRCLRRC7NRCAMEIF2S3BSIAH3BHLHA15SFRP5SCGB3A1TXNDC5SHISA2NEBL
Genes (29): BHLHA15, BTN1A1, DCDC2B, ECHDC3, EIF2S3B, ETV7, FAP, FIGN, FLOT1, FMOD, FN1, GIMAP5, GLDN, LRRC32, LRRC7, MSLN, NEBL, NRCAM, PIGR, RAP1GAP, SCGB3A1, SFRP5, SHISA2, SIAH3, STRC, TEAD1, TMEM98, TUBB, TXNDC5
